Paper: PMC10733631 (part 2 of 3)
Gene lists read by software from the paper's tables and supplementary files (Rummagene). Names were converted to human gene symbols, whatever the organism studied; row order is not kept.

Column: JEM_20231487_TableS2.xlsx-S2H_Human_iNKTs-Unnamed_7
Genes (1480): A1BG, AAK1, ABLIM1, ABRACL, ABTB3, ACADM, ACADVL, ACAT2, ACOT7, ACTB, ACTG1, ACTL6A, ACTN1, ACTN4, ACTR2, ACTR3, ACYP1, ADAM10, ADAM19, ADAM8, ADD3, ADGRE5, ADI1, AEBP1, AHCY, AHI1, AHNAK, AIF1, AIP, AK5, AK6, AKR7A2, ALKBH7, ALOX5AP, AMD1, ANAPC11, ANAPC15, ANAPC16, ANK3, ANKRD55, ANP32A, ANP32B, ANP32E, ANTKMT, ANXA1, ANXA5, AP2A2, AP2S1, APBB1, APEX1, APLP2, APMAP, APOBEC3C, APOBEC3G, APOL3, APOL6, APPL1, AQP3, ARFGAP3, ARHGAP10, ARHGAP11A, ARHGAP11B, ARHGAP15, ARHGAP30, ARHGAP45, ARHGDIB, ARID1A, ARID5B, ARL4A, ARL6IP1, ARL6IP5, ARL6IP6, ARMH1, ARPC1B, ARPC2, ARPC3, ARPC5, ARPC5L, ARRDC3, ASF1B, ASPM, ASRGL1, ATAD2, ATAD5, ATF7IP2, ATIC, ATM, ATP1B3, ATP5F1B, ATP5F1C, ATP5F1E, ATP5MC3, ATP5MG, ATP5MJ, ATP5PF, ATP6V0E2, ATP6V1G1, AURKA, AURKB, AUTS2, B2M, B3GALT2, B3GNT2, B4GALT1, BACH2, BANF1, BARD1, BAX, BAZ1B, BBLN, BCAT1, BCL11B, BCL2, BCL6, BCL7A, BEX3, BIK, BIN1, BIRC3, BIRC5, BLK, BLOC1S1, BNIP3L, BOLA3, BRCA1, BRCA2, BRK1, BSG, BST2, BTG1, BTG3, BTN3A1, BTN3A2, BUB3, BZW1, C12orf57, C12orf75, C16orf54, C19orf53, C1QBP, C1orf162, C1orf21, C21orf58, CABIN1, CACYBP, CALM1, CALM2, CALM3, CALR, CAMK4, CAMTA1, CAPG, CAPN2, CARD16, CARHSP1, CASP2, CASP3, CASP4, CASP8, CAST, CBFA2T3, CBFB, CBLB, CBX1, CBX3, CBX5, CCDC14, CCDC167, CCDC18, CCDC28B, CCDC34, CCDC50, CCDC85B, CCDC88A, CCL4, CCL5, CCNA2, CCNB1, CCNB2, CCND2, CCND3, CCNG2, CCNH, CCNI, CCR5, CCR6, CCR7, CCR9, CCT3, CCT5, CCT7, CCT8, CD1A, CD1C, CD1E, CD2, CD200, CD226, CD244, CD247, CD28, CD2BP2, CD37, CD38, CD3D, CD3E, CD3G, CD4, CD40LG, CD44, CD48, CD5, CD52, CD53, CD55, CD59, CD6, CD69, CD7, CD74, CD79A, CD82, CD84, CD8A, CD8B, CD9, CD99, CDC14A, CDC20, CDC25B, CDC42EP3, CDC42SE1, CDC42SE2, CDC45, CDC6, CDCA3, CDCA4, CDCA5, CDCA7, CDCA7L, CDCA8, CDK1, CDK2, CDK2AP2, CDK4, CDK6, CDKN1B, CDKN2C, CDKN3, CEBPD, CELF2, CEMIP2, CENPA, CENPE, CENPF, CENPH, CENPK, CENPM, CENPN, CENPQ, CENPU, CENPW, CENPX, CEP55, CEP78, CEP85L, CERK, CFAP298, CFL1, CFLAR, CGGBP1, CHAC2, CHAF1A, CHCHD2, CHD4, CHEK1, CHFR, CHI3L2, CHMP3, CHMP7, CHST12, CIB1, CKAP2, CKAP2L, CKS1B, CKS2, CLDN1, CLDND1, CLEC2B, CLEC2D, CLIC1, CLSPN, CMC1, CMSS1, CNN2, CNOT6L, CNTRL, COA1, COL6A3, COMMD4, COMMD6, COMMD7, COPE, COPS3, COPZ1, CORO1B, COTL1, COX17, COX20, COX5A, COX6A1, COX6C, COX7A2, COX7B, COX7C, COX8A, COXFA4, CPA5, CPNE2, CPNE7, CR1, CRIP1, CRIP2, CRTAM, CRYBG1, CSGALNACT1, CSNK1A1, CST3, CST7, CSTB, CTNNAL1, CTSA, CTSC, CTSD, CTSS, CTSW, CTTN, CUX1, CXCR3, CXCR4, CXCR6, CXXC5, CYB561, CYB5A, CYBA, CYLD, CYRIB, CYSLTR1, CYTH4, CYTIP, DAD1, DAZAP2, DBF4, DBI, DBN1, DCK, DCP2, DCTPP1, DCXR, DDAH2, DDIT4, DDOST, DDT, DDX11, DDX39A, DDX5, DEK, DENND2D, DENR, DEPDC1, DEPDC1B, DGCR6L, DGKA, DHFR, DHRS7, DLGAP5, DNAJB1, DNAJC9, DNMT1, DNPH1, DOK2, DPF2, DPP3, DPP4, DRAP1, DSCC1, DSN1, DTL, DTYMK, DUSP1, DUSP16, DUSP2, DUT, DYNC2I2, DYNLL1, DYNLT1, DYNLT2B, EBP, EEF1A1, EEF1B2, EEF2, EGR1, EGR2, EIF1AX, EIF2AK2, EIF3E, EIF3H, EIF3J, EIF4A1, EIF4A2, EIF4A3, EIF4EBP1, EIF4G2, EIF5A, EIF5B, ELF1, ELK3, ELOB, ELOC, ELOVL4, ELOVL5, EMB, EML4, EMP3, ENO1, ENO2, ENSA, ENY2, EOMES, EPHB6, EPHX2, EPSTI1, ERGIC1, ERH, ERN1, ERO1A, ERV3-1, ESCO2, ETFB, ETHE1, EVA1A, EVI2A, EVI2B, EVL, EWSR1, EXOC4, EZH2, EZR, FABP5, FAM107B, FAM110A, FAM111A, FAM111B, FAM161A, FANCA, FANCI, FBLN5, FBLN7, FBXO32, FBXO5, FCGRT, FDPS, FDX1, FEN1, FGFR1, FHIT, FIBP, FKBP11, FKBP1A, FKBP4, FKBP5, FLI1, FLNA, FLOT1, FLT3LG, FOS, FOSB, FOXN3, FTH1, FTL, FUBP1, FURIN, FUS, FXYD1, FXYD5, FXYD7, FYB1, FYN, GAB3, GADD45B, GALNT7, GAPDH, GATA3, GBP1, GBP2, GBP4, GCHFR, GCSH, GDI2, GFOD1, GGCT, GGH, GIMAP1, GIMAP2, GIMAP4, GIMAP6, GIMAP7, GINS2, GLIPR1, GLIPR2, GLO1, GLRX, GLUL, GMCL1, GMNN, GMPS, GNAS, GNG5, GNG7, GPR171, GPR174, GPR183, GPR65, GPSM3, GRAP2, GSE1, GSTK1, GSTO1, GSTP1, GTF2H5, GTF2I, GTF3A, GTF3C5, GTF3C6, GTSE1, GUK1, GYG1, GYPC, GZMA, GZMK, GZMM, H1-3, H2AX, H2AZ1, H2AZ2, H2BC15, H2BC9, H3-3A, H3-3B, H4C3, HACD3, HADH, HAGHL, HAUS1, HBS1L, HCST, HDAC2, HDAC7, HDDC2, HELB, HELLS, HELZ, HELZ2, HIF1A, HIKESHI, HINT1, HINT2, HIPK1, HIVEP3, HJURP, HK1, HLA-A, HLA-B, HLA-C, HLA-E, HLA-F, HMG20B, HMGA1, HMGB1, HMGB2, HMGB3, HMGN1, HMGN2, HMGN3, HMMR, HNRNPA0, HNRNPA1, HNRNPA2B1, HNRNPA3, HNRNPAB, HNRNPD, HNRNPDL, HNRNPF, HNRNPH1, HNRNPK, HNRNPR, HNRNPUL1, HOMER1, HOPX, HP1BP3, HPGD, HPRT1, HSP90AA1, HSP90AB1, HSP90B1, HSPA5, HSPB1, HSPD1, HSPE1, HYI, ICAM2, ICAM3, ICOS, ID2, ID3, IDH2, IDI1, IDS, IER2, IFI16, IFI27L1, IFI27L2, IFI44, IFI44L, IFI6, IFIT3, IFITM1, IFITM2, IFITM3, IFNGR1, IFT25, IKZF1, IKZF2, IKZF3, IL16, IL18RAP, IL23R, IL2RB, IL2RG, IL32, IL4R, IL6ST, IL7R, ILF2, IMMP1L, IMPDH2, IRF1, IRF7, ISCU, ISG15, ISG20, ITGA1, ITGA4, ITGAE, ITGB1, ITGB1BP1, ITGB2, ITGB3BP, ITGB7, ITM2A, ITM2B, ITM2C, ITPR2, JAK3, JAML, JARID2, JPT1, JUN, JUNB, KANSL1, KCNJ2, KDM5B, KDSR, KGD4, KHDRBS1, KIF11, KIF14, KIF15, KIF20B, KIF22, KIF23, KIF2C, KIFC1, KLF2, KLF3, KLF6, KLRB1, KLRG1, KMT2E, KNL1, KPNA2, KPNB1, KRAS, LAGE3, LAIR1, LAPTM5, LAT, LBH, LCK, LCP1, LCP2, LDB2, LDHA, LDHB, LDLRAP1, LEF1, LEPROTL1, LGALS1, LGALS3BP, LGMN, LIG1, LIMD2, LIMS1, LIMS2, LITAF, LMNB1, LMO4, LPAR6, LPIN2, LPXN, LRR1, LRRC58, LRRCC1, LRRFIP1, LRRN3, LSM2, LSM3, LSM4, LSM5, LSP1, LST1, LTA, LTB, LY6E, LY9, LYAR, LYPD3, LYPLA1, LYRM4, LYST, LZTFL1, MACROH2A1, MAD1L1, MAD2L1, MAD2L2, MAF, MAL, MANF, MAPRE2, MARCKSL1, MAST4, MATK, MBP, MCM10, MCM2, MCM3, MCM4, MCM5, MCM6, MCM7, MCUB, MDH1, MDM4, MEF2D, MELK, METTL9, MGAT4A, MGLL, MICAL2, MICOS10, MID1IP1, MIF, MINDY2, MIS18BP1, MKI67, MLEC, MLLT11, MLLT3, MMAB, MME, MND1, MOB1A, MORF4L1, MPC1, MPC2, MPP1, MPST, MRPL10, MRPL11, MRPL13, MRPL23, MRPL51, MRPL52, MSH2, MSH6, MSI2, MSL2, MSL3, MSN, MSRA, MT-ATP6, MT-CO2, MT-CYB, MT-ND2, MT-ND3, MT-ND6, MT1F, MT1X, MT2A, MTF2, MX1, MX2, MXD3, MYB, MYBL1, MYC, MYL12A, MYL6, MYL6B, MYO1F, MYO1G, MYOM2, MZB1, MZT1, MZT2A, MZT2B, N4BP2L2, NAA10, NAA38, NAA50, NACA, NAP1L1, NAP1L4, NASP, NBAS, NBDY, NCAPD2, NCAPG, NCAPG2, NCF1, NCOA7, NCOR2, NCR3, NDC80, NDFIP1, NDUFA12, NDUFA2, NDUFA6, NDUFAF3, NDUFAF7, NDUFB1, NDUFB11, NDUFB2, NDUFB3, NDUFB6, NDUFB8, NDUFC2, NDUFS6, NDUFS8, NEDD1, NEK2, NELL2, NFATC3, NFKBIA, NHP2, NIBAN1, NINJ1, NINJ2, NKG7, NME1, NME4, NMT2, NONO, NOP10, NOP53, NOSIP, NPDC1, NPM1, NR3C1, NR4A2, NREP, NSD2, NSD3, NSMCE1, NT5C, NUCB2, NUCKS1, NUCLEOLIN, NUDC, NUDCD2, NUDT1, NUDT21, NUF2, NUP50, NUSAP1, OAS1, OCIAD2, ODF2L, OLFM2, OPTN, ORAI2, ORC6, OSBPL8, OSTC, OXNAD1, P2RY14, P2RY8, P4HB, PA2G4, PABPC1, PAFAH1B3, PAG1, PAICS, PAK2, PARK7, PARL, PARP1, PARP14, PARP8, PARVG, PASK, PAXX, PBRM1, PBXIP1, PCLAF, PCNA, PDCD1, PDCD4, PDCD5, PDE3B, PDE4B, PDE4D, PDIA3, PDIA4, PDIA6, PEBP1, PFKFB3, PFN1, PGAM1, PGM2L1, PHACTR2, PHB1, PHF19, PHGDH, PHPT1, PHYKPL, PI16, PIK3IP1, PIK3R1, PILRB, PIM1, PIP4K2A, PITPNC1, PKM, PLA2G2C, PLAAT3, PLAAT4, PLAC8, PLCH1, PLEK, PLEKHF1, PLIN3, PLK1, PLP2, PMVK, PNISR, PNRC2, POLD1, POLD2, POLE3, POLR2G, POLR2I, POLR2L, POLR3K, POMP, PPA1, PPDPF, PPIA, PPIB, PPIH, PPM1G, PPM1K, PPP1CB, PPP1R15A, PPP1R2, PPP2R5C, PRC1, PRDX2, PRDX3, PRDX6, PRF1, PRIM1, PRKAR1B, PRKCB, PRKCH, PRKD3, PRKDC, PRKX, PRMT2, PRMT8, PRNP, PRPF19, PRSS35, PRXL2A, PSIP1, PSMA4, PSMA5, PSMA7, PSMB2, PSMB3, PSMB5, PSMB6, PSMB9, PSMC3, PSMD14, PSME1, PSME2, PTBP1, PTGER2, PTGER4, PTGES3, PTMA, PTP4A2, PTPN14, PTPN22, PTPN4, PTPN7, PTTG1, PYCARD, PYHIN1, QPCT, RAB18, RAB37, RABAC1, RAC2, RACGAP1, RACK1, RAD17, RAD21, RAD51AP1, RAD51C, RALY, RAN, RANBP1, RASGRP1, RASGRP2, RASSF5, RBBP4, RBBP7, RBM17, RBM3, RBM4, RBMS1, RBMX, RBX1, RCAN3, RCBTB2, RCN2, RCSD1, REC8, REEP3, REL, RESF1, RETREG1, RFC1, RFC3, RFC4, RFC5, RFWD3, RGS1, RGS10, RGS3, RHEB, RHOA, RHOC, RHOF, RILPL2, RIPOR2, RMI2, RNASE6, RNASEH2B, RNASEH2C, RNASET2, RNF167, RNF181, RNF213, RNF26, ROMO1, RORA, RORC, RPA1, RPA3, RPIA, RPL10A, RPL11, RPL12, RPL13, RPL13A, RPL14, RPL17, RPL18, RPL18A, RPL19, RPL21, RPL22, RPL23, RPL23A, RPL24, RPL26, RPL27, RPL27A, RPL28, RPL29, RPL3, RPL30, RPL31, RPL32, RPL34, RPL35, RPL35A, RPL36, RPL36A, RPL36AL, RPL37, RPL37A, RPL38, RPL39, RPL39L, RPL4, RPL41, RPL5, RPL7, RPL7A, RPL8, RPL9, RPLP0, RPLP1, RPLP2, RPN2, RPS10, RPS11, RPS12, RPS13, RPS14, RPS15, RPS15A, RPS16, RPS17, RPS18, RPS19, RPS2, RPS20, RPS21, RPS23, RPS24, RPS25, RPS26, RPS27, RPS27A, RPS28, RPS29, RPS3, RPS3A, RPS4X, RPS5, RPS6, RPS6KA3, RPS7, RPS8, RPSA, RRM1, RRM2, RSAD2, RTKN2, RTN4, RTRAF, RUNX3, RUVBL2, S100A10, S100A11, S100A4, S100A6, S100B, S1PR1, S1PR4, SAE1, SAMD3, SAMHD1, SARAF, SARDH, SAT1, SAT2, SATB1, SCAI, SCAND1, SCCPDH, SCML1, SCML4, SDCBP, SDCCAG8, SDF2L1, SEC31B, SEC61B, SELENOH, SELENOT, SELENOW, SELL, SEM1, SEMA4D, SEPHS2, SERBP1, SERINC5, SERPINE2, SERTAD2, SESN1, SFPQ, SFT2D1, SGO1, SGO2, SH2D1A, SH2D2A, SH3BGRL3, SH3BP5, SIGIRR, SIRAL2, SIRPG, SIT1, SIVA1, SKA2, SKIL, SKP1, SLA, SLAMF1, SLBP, SLC20A1, SLC25A3, SLC25A5, SLC2A3, SLC38A1, SLC39A3, SLC3A2, SLC4A10, SLC7A5, SMARCA4, SMARCB1, SMC1A, SMC2, SMC3, SMC4, SMCHD1, SMIM24, SMS, SNRNP25, SNRPA1, SNRPB, SNRPD1, SNRPD3, SNRPE, SNRPF, SNRPG, SOCS3, SOD1, SORL1, SOX4, SP100, SP140, SPC24, SPC25, SPINT2, SPN, SPOCK2, SPRY1, SRGN, SRP14, SRP9, SRRM1, SRRM2, SRSF10, SRSF2, SRSF3, SSBP2, SSRP1, ST13, ST6GAL1, ST8SIA4, STAT1, STAT4, STAT5A, STING1, STIP1, STK16, STK17A, STK17B, STK4, STMN1, STOM, STRBP, STXBP2, SUB1, SUMO2, SUMO3, SUPT16H, SUSD3, SVIL, SVIP, SYNCRIP, SYNE2, SYTL1, SYTL2, SYTL3, TACC3, TAF9, TAGLN2, TALDO1, TANK, TAP1, TBC1D19, TBCA, TBCD, TC2N, TCEA3, TCF19, TCF7, TCP1, TESPA1, TFDP1, TFDP2, TGFB1, TGIF1, TGOLN2, THEM4, THEMIS, TIAM1, TIMCC, TIMELESS, TIMM8B, TIMP1, TK1, TLE4, TLE5, TMBIM4, TMBIM6, TMED10, TMEM106C, TMEM123, TMEM134, TMEM14A, TMEM14C, TMEM156, TMEM160, TMEM204, TMEM234, TMEM237, TMEM263, TMEM59, TMEM63A, TMEM70, TMIGD2, TMPO, TMSB10, TMX4, TNFAIP3, TNFAIP8, TNFRSF14, TNFRSF25, TNFRSF4, TNFSF10, TNFSF13B, TNFSF14, TNRC6B, TOB1, TOLLIP, TOMM7, TOP1, TOP2A, TOP2B, TOX, TOX2, TPGS2, TPI1, TPR, TPRG1, TPST2, TPT1, TPX2, TRADD, TRAF3IP3, TRAPPC1, TRAT1, TRIB2, TRMT6, TROAP, TRPT1, TSC22D3, TSEN54, TTF2, TTK, TUBA1B, TUBA1C, TUBA4A, TUBB, TUBB2A, TUBB4B, TWF2, TXK, TXN, TXNDC17, TXNIP, TYMS, UBA52, UBB, UBC, UBE2A, UBE2B, UBE2C, UBE2D2, UBE2D3, UBE2E3, UBE2N, UBE2S, UBE2T, UBL5, UCP2, UGDH, UGP2, UHRF1, UNG, UPF3A, UQCRB, UQCRH, UQCRQ, USP1, USP10, USP11, VAMP8, VAPA, VDAC3, VEZF1, VGLL4, VIM, VIPR2, VPS36, VRK1, VSIR, WDR1, WDR55, WDR76, WIPF1, WSB1, XAF1, XBP1, XCL1, XCL2, YBX1, YEATS4, YIPF2, YWHAB, YWHAE, YWHAQ, YWHAZ, YY1, ZBTB16, ZCRB1, ZDHHC12, ZDHHC24, ZFP36, ZFP36L1, ZFP36L2, ZNF101, ZNF22, ZNF331, ZNF428, ZNF462, ZNF622, ZNF683, ZNF706, ZNF831, ZNRF1, ZWILCH, ZWINT

Column: JEM_20231487_TableS3.xlsx-S3B_MAIT1_signature-Table_S3B_MAIT1_gene_signature_from_Legoux_et_al_Nature_immunology_2019
Genes (14): CCL5, CD8A, FASLG, IFNG, IL12RB2, KLRC1, KLRD1, KLRK1, NKG7, PLAC8, SAMD3, SLAMF7, TBX21, XCL1

Column: JEM_20231487_TableS3.xlsx-S3C_MAIT17_signature-Table_S3C_MAIT17_gene_signature_from_Legoux_et_al_Nature_immunology_2019
Genes (13): CCR6, CCR8, CYSLTR1, IL17RB, IL1R1, IL23R, ITGAE, LTB4R, MMP25, PXDC1, RORC, SLC27A6, TMEM176B

Column: JEM_20231487_TableS3.xlsx-S3F_NK_cytotoxicity_signature-Table_S3F_NK_cytotoxicity_gene_signatures_from_Immgen
Genes (68): ADAMTS14, ANXA1, ANXA2, AOAH, ARL4D, ARSB, ATP2B4, BHLHE40, CASP1, CCL3, CCL5, CCR2, CCR5, CD244, CLNK, DENND4A, ENTPD1, EOMES, FASLG, FCER1G, FGL2, GEM, GSAP, GZMA, GZMB, ID2, IL10RA, IL12RB2, IL18R1, IL18RAP, IL2RB, ITGA2, ITGAM, ITGAX, ITGB1, KIT, KLRC1, KLRC2, KLRC3, KLRD1, KLRG1, KLRK1, LAT2, LYN, NCR1, NR1I4, NRARP, OSBPL3, PIK3AP1, PLCG2, PLEK, PRDM1, PRF1, RBPMS, RNF216, S100A6, S1PR5, SAMD3, SERPINB9, SLAMF7, SLC25A24, SLC9A7, SPRY2, STYK1, SULF2, TBX21, TYROBP, ZEB2

Column: JEM_20231487_TableS6.xlsx-S6A_Integrated_hMAIT_MelanA-Unnamed_7
Genes (1793): A1BG, AAK1, ABHD17A, ABI2, ABI3, ABLIM1, ABRACL, ABRAXAS1, ABTB1, ACAP1, ACAT2, ACOT7, ACSBG1, ACSL3, ACTB, ACTG1, ACTN1, ACTN2, ACTN4, ACTR3, ACYP1, ADA, ADA2, ADAM10, ADAM12, ADAMTS17, ADD3, AEBP1, AGPAT5, AGTRAP, AHCY, AHDC1, AHI1, AIF1, AK2, AK9, AKIRIN1, AKIRIN2, AKR1A1, AKR7A2, AKTIP, ALKBH7, ALOX5AP, AMN1, ANAPC16, ANKDD1A, ANKRD11, ANKRD36, ANKRD36C, ANKRD44, ANKRD55, ANP32A, ANP32B, ANP32E, ANXA1, ANXA2, ANXA2R, ANXA5, ANXA6, AP2S1, APBB1, APBB1IP, APEX1, APEX2, APMAP, APOBEC3C, APOBEC3G, APRT, AQP3, ARAP2, ARF4, ARF6, ARHGAP11A, ARHGAP11B, ARHGAP15, ARHGAP45, ARHGDIB, ARHGEF2, ARHGEF7, ARID1A, ARID1B, ARID3A, ARID4B, ARID5A, ARID5B, ARL14EP, ARL2, ARL3, ARL4A, ARL4C, ARL5C, ARL6IP6, ARMH1, ARPC1B, ARPC2, ARPC5, ARPC5L, ARPP21, ARRB2, ASB8, ASCC2, ASF1B, ASPM, ASRGL1, ATAD2, ATAD5, ATF4, ATF7IP2, ATG4D, ATM, ATOX1, ATP1B3, ATP5F1A, ATP5F1B, ATP5F1D, ATP5IF1, ATP5MC2, ATP5MC3, ATP5ME, ATP5MF, ATP5MJ, ATP5MK, ATP5PB, ATP5PD, ATP5PF, ATP6V0E2, ATXN7L1, AURKA, AURKB, AVL9, B2M, BACH2, BAD, BANF1, BARD1, BAZ2A, BBLN, BCL11A, BCL11B, BCL2, BCL2L1, BCL2L11, BCL7A, BEX3, BEX4, BIN1, BIN2, BIRC2, BIRC3, BIRC5, BLK, BLOC1S1, BMF, BNIP3L, BORCS5, BPTF, BRCA1, BRCA2, BRD9, BRIP1, BRIX1, BRK1, BRWD1, BSG, BST2, BTF3, BTG1, BTG2, BTG3, BTLA, BTN3A2, BUB1, BUB1B, BZW1, C12orf57, C12orf75, C17orf67, C19orf53, C1D, C1QBP, C1orf35, C21orf58, C3orf52, CABIN1, CACYBP, CALM1, CALM2, CALM3, CALR, CAMK1D, CAMK4, CAMTA1, CAP1, CAPG, CAPNS1, CAPRIN1, CAPZA1, CARD16, CARD8, CARHSP1, CASP1, CASP4, CASP8, CASP8AP2, CAST, CBFA2T3, CBFB, CBL, CBLB, CBX1, CBX3, CBX5, CCDC107, CCDC167, CCDC28B, CCDC34, CCDC57, CCDC85B, CCL4, CCL4L2, CCL5, CCM2, CCNA2, CCNB1, CCNB2, CCND2, CCND3, CCNI, CCR6, CCR7, CCR9, CCSER2, CCT2, CCT4, CCT5, CCT6A, CD164, CD1A, CD1B, CD1C, CD1D, CD1E, CD2, CD200, CD247, CD27, CD28, CD2AP, CD37, CD38, CD3D, CD3E, CD3G, CD4, CD40LG, CD44, CD48, CD5, CD52, CD53, CD55, CD59, CD6, CD63, CD69, CD7, CD74, CD79A, CD84, CD8A, CD8B, CD9, CD96, CD99, CDC20, CDC25B, CDC25C, CDC37, CDC42EP3, CDC42SE1, CDC42SE2, CDC45, CDC5L, CDC6, CDCA2, CDCA3, CDCA4, CDCA5, CDCA7, CDCA7L, CDCA8, CDK1, CDK13, CDK2AP2, CDK4, CDK6, CDKN1B, CDKN2C, CDKN3, CELF2, CENPA, CENPE, CENPF, CENPH, CENPK, CENPM, CENPN, CENPP, CENPQ, CENPU, CENPV, CENPW, CENPX, CEP128, CEP152, CEP55, CEP85, CEP85L, CEP95, CERK, CFAP20, CFDP1, CFL1, CFLAR, CHAF1A, CHCHD2, CHCHD3, CHD1, CHD2, CHD4, CHD9, CHEK1, CHFR, CHI3L2, CHMP2A, CHMP4A, CHMP7, CHRNA3, CHST12, CHST2, CHURC1, CIAO2B, CIP2A, CIRBP, CISD2, CISD3, CISH, CKAP2, CKAP2L, CKLF, CKS1B, CKS2, CLDN1, CLDND1, CLEC2B, CLEC2D, CLIC1, CLIC3, CLSPN, CLTB, CLTC, CMC1, CMPK1, CNN2, CNOT2, CNOT6L, CNOT7, COA1, COMMD7, COPS3, COPS9, CORO1A, CORO1B, COTL1, COX17, COX20, COX5A, COX6A1, COX6B1, COX6C, COX7A2, COX7B, COX7C, COX8A, COXFA4, CPA5, CPLX1, CPNE7, CPXM1, CREB1, CREBRF, CREM, CRIP1, CRLF3, CRTAM, CRY1, CRYBG1, CRYZL1, CST7, CSTB, CTNNAL1, CTNNB1, CTPS1, CTR9, CTSA, CTSC, CTSL, CTSW, CUX1, CWC15, CXCR3, CXCR4, CXCR6, CYB561A3, CYB5B, CYBA, CYCS, CYFIP2, CYP2U1, CYTH4, CYTIP, DAD1, DBI, DBN1, DCAF5, DCAF7, DCK, DCXR, DDAH2, DDIT4, DDT, DDX11, DDX17, DDX21, DDX39A, DDX5, DDX6, DEGS1, DEK, DENND2D, DEPDC1B, DERL3, DGCR6L, DGKA, DGKH, DHFR, DHRS3, DHRS7, DHX9, DIP2A, DLGAP5, DMAC1, DNAJA1, DNAJB11, DNAJC1, DNAJC9, DNMT1, DNMT3A, DNPH1, DNTT, DOCK8, DPM2, DPP4, DPP7, DPY30, DRAP1, DSCC1, DSN1, DTL, DTYMK, DUOX1, DUSP1, DUSP16, DUSP2, DUSP4, DUT, DYNC2I2, DYNLL1, DYNLT1, DYNLT2B, DZIP3, E2F2, E2F3, E2F8, EBP, ECH1, ECT2, EEF1A1, EEF1B2, EEF1D, EEF2, EGR1, EGR2, EGR3, EIF1, EIF1AY, EIF2A, EIF2AK2, EIF2S2, EIF3E, EIF3G, EIF3H, EIF4A1, EIF4A3, EIF4G2, EIF5A, ELF1, ELOB, ELOC, ELOVL4, ELP2, EMB, EML4, EMP3, ENO1, EPB41, EPHB6, EPHX2, EPM2AIP1, EPSTI1, ERICH1, ERN1, ERP29, ERV3-1, ESCO2, ESYT1, ETF1, ETFA, ETFB, ETHE1, ETV6, EVL, EXOSC9, EZH2, FABP5, FAM107B, FAM111A, FAM111B, FAM32A, FAM8A1, FANCA, FANCB, FANCG, FANCI, FASLG, FAU, FBL, FBLN5, FBXL12, FBXO15, FBXO38, FBXO5, FCGRT, FDFT1, FDPS, FDX1, FEN1, FGFBP2, FHIT, FIBP, FIRRM, FKBP11, FKBP1A, FKBP5, FLT3LG, FN3KRP, FNBP4, FNIP1, FOS, FOSB, FOSL2, FOXN3, FOXP1, FTH1, FTL, FUBP1, FUNDC2, FUS, FXR1, FXYD5, FYB1, FYN, FZD3, GABPB1, GADD45GIP1, GALNT6, GAMT, GAPDH, GARRE1, GATAD2B, GBP1, GBP2, GCHFR, GCNT4, GEM, GFOD1, GGCT, GGH, GIGYF1, GIMAP1, GIMAP2, GIMAP4, GIMAP6, GIMAP7, GINS2, GKAP1, GLCCI1, GLIPR1, GLIPR2, GMCL1, GMNN, GMPS, GNA13, GNG2, GNG7, GNL1, GNLY, GOLGA3, GOLGA4, GPANK1, GPBP1, GPC3, GPR171, GPR174, GPR183, GPR65, GPSM3, GPX4, GRAP2, GRB2, GRSF1, GSTK1, GSTO1, GSTP1, GTF2I, GTF3C6, GTSE1, GUK1, GYG1, GYPC, GZMA, GZMK, GZMM, H1-1, H1-10, H1-2, H1-3, H1-5, H2AC20, H2AC6, H2AX, H2AZ1, H2AZ2, H2BC9, H3-3A, H3-3B, H4C3, H4C5, HACD3, HADH, HAUS1, HAUS6, HBS1L, HCST, HDAC7, HELLS, HERC5, HHIP, HIF1A, HINT1, HINT2, HIPK1, HIVEP3, HJURP, HLA-A, HLA-B, HLA-C, HLA-E, HLA-F, HMGA1, HMGB1, HMGB2, HMGB3, HMGN1, HMGN2, HMMR, HNRNPA0, HNRNPA1, HNRNPA1L3, HNRNPA2B1, HNRNPA3, HNRNPAB, HNRNPD, HNRNPDL, HNRNPF, HNRNPH1, HNRNPK, HNRNPR, HNRNPU, HOPX, HP1BP3, HPGD, HPRT1, HRK, HSBP1, HSD17B12, HSF2, HSH2D, HSP90AA1, HSP90AB1, HSP90B1, HSPA5, HSPA8, HSPB1, HSPD1, HSPE1, HSPH1, HTATSF1, HTRA2, ICAM3, ICOS, ID2, ID3, IDH2, IDH3A, IDI1, IDS, IER2, IER3, IFI16, IFI27L1, IFI44, IFI44L, IFI6, IFIT1, IFITM1, IFITM2, IFNGR1, IFRD1, IFT22, IFT25, IFTAP, IKZF1, IKZF3, IL12RB1, IL17RA, IL18RAP, IL23R, IL2RB, IL2RG, IL32, IL6ST, IL7R, ILF2, ILF3, IMPDH2, INPP5D, INSIG1, INSIG2, IPO5, IPO7, IPO9, IQGAP1, IQGAP2, IRAG2, IRF1, IRF2BPL, IRF7, IRF8, ISCU, ISG15, ISG20, ITFG2, ITGA4, ITGAE, ITGB1, ITGB1BP1, ITGB2, ITGB3BP, ITM2A, ITM2B, ITM2C, ITPR2, JAK3, JAML, JARID2, JPT1, JUN, JUNB, KANSL1, KANSL1L, KDM4B, KDM6B, KHDRBS1, KIF11, KIF14, KIF15, KIF18A, KIF20B, KIF22, KIF23, KIF2C, KIF4A, KIFC1, KLC2, KLF13, KLF2, KLF6, KLF7, KLHDC3, KLRB1, KLRG1, KNL1, KPNA2, KRAS, LAG3, LAIR1, LAMP2, LAMTOR1, LAMTOR4, LAMTOR5, LAP3, LAPTM5, LAT, LAYN, LBH, LBR, LCK, LCP1, LCP2, LDHA, LDHB, LDLRAD4, LDLRAP1, LEF1, LEPROTL1, LETM1, LIG1, LIMD2, LIMS2, LITAF, LMNB1, LMO4, LMO7, LPIN2, LRP10, LRP12, LRPAP1, LRR1, LRRC59, LRRFIP1, LRRN3, LSM10, LSM4, LSM5, LSP1, LST1, LTB, LUC7L3, LY6E, LY9, LYAR, LYPD3, LYPLA1, LYRM4, LYSET, LYST, LZTFL1, M6PR, MACROH2A1, MAD1L1, MAD2L1, MAD2L2, MAGED2, MAGEH1, MAGOH, MAL, MAML2, MANF, MAP1A, MAP2K3, MAPRE1, MAPRE2, MARCKS, MARCKSL1, MAST4, MASTL, MAT2A, MATK, MAVS, MBOAT2, MBP, MBTD1, MCL1, MCM10, MCM2, MCM3, MCM4, MCM5, MCM6, MCM7, MCRIP1, MCUB, MDM4, MELK, METAP1, METTL26, METTL9, MFGE8, MGAT4A, MIF, MINDY2, MIS18A, MIS18BP1, MKI67, MKNK1, MLLT11, MLX, MLXIP, MND1, MOAP1, MOB1B, MOB4, MORF4L1, MPC1, MPDU1, MPP1, MPPE1, MRPL10, MRPL11, MRPL13, MRPL14, MRPL15, MRPL20, MRPL23, MRPL3, MRPL37, MRPL51, MRPL54, MRPS6, MSL3, MSRA, MT-ATP6, MT-CO1, MT-CO2, MT-CO3, MT-CYB, MT-ND1, MT-ND3, MT-ND6, MT1F, MT1X, MT2A, MTA2, MTA3, MTCH2, MTF2, MTFP1, MTFR2, MTHFD1, MTHFD2L, MTLN, MTRFR, MTSS1, MUTYH, MX1, MXD3, MYB, MYBL2, MYC, MYL12A, MYL6, MYL6B, MYO1F, MYO1G, MZB1, MZT2A, MZT2B, N4BP2L2, NAA10, NAA38, NAB2, NACA, NAE1, NANP, NANS, NAP1L1, NAP1L4, NASP, NBDY, NCAPG, NCAPG2, NCAPH, NCAPH2, NCF1, NCK1, NCOA7, NCOR2, NCR3, NDC80, NDFIP1, NDFIP2, NDUFA12, NDUFA6, NDUFAB1, NDUFAF8, NDUFB2, NDUFB4, NDUFB8, NDUFV1, NEDD9, NEIL1, NF1, NFATC2, NFATC3, NFKBIA, NFKBID, NGLY1, NHP2, NICOL1, NINL, NIPBL, NKG7, NMB, NME1, NMI, NMRK1, NOL7, NOLC1, NOP10, NOP53, NOP56, NOSIP, NPM1, NR4A1, NR4A3, NREP, NRGN, NRM, NSA2, NSD3, NT5C, NT5C2, NUCB2, NUCKS1, NUCLEOLIN, NUDC, NUDT1, NUDT21, NUF2, NUP88, NUP93, NUSAP1, NUTF2, NVL, OAS1, ODC1, OGA, OIP5, OLFM2, OPTN, ORC6, OSBPL8, OSGEP, OST4, OSTF1, OXNAD1, P2RY14, P4HB, PA2G4, PABPC1, PABPN1, PAFAH1B3, PAFAH2, PAICS, PAK2, PAPOLA, PAQR4, PARK7, PARP1, PARP2, PARP8, PARP9, PARPBP, PASK, PAXIP1, PAXX, PBK, PBXIP1, PCDH9, PCF11, PCLAF, PCNA, PCSK5, PDCD1, PDCD4, PDCD5, PDE3B, PDE4B, PDE4D, PDE4DIP, PDIA4, PDIA6, PDS5B, PDZD11, PEBP1, PELI2, PFDN2, PFDN5, PFKFB3, PFKL, PFN1, PGAM1, PGK1, PGM2L1, PHB1, PHEX, PHF14, PHF19, PHF20L1, PHF3, PHF5A, PHF6, PHGDH, PHKB, PHYKPL, PIK3C2B, PIK3IP1, PIK3R1, PILRB, PIM1, PIP4K2A, PITPNM2, PKIA, PKM, PKMYT1, PLAAT4, PLAC8, PLCG2, PLCH1, PLEKHF1, PLEKHG1, PLEKHJ1, PLK1, PLP2, PLSCR1, PLXDC1, PMVK, PNISR, PNN, POC1A, POLD1, POLD2, POLD3, POLE2, POLE4, POLR2J3, POLR2L, POMP, POP7, PPA1, PPDPF, PPIA, PPIB, PPIL4, PPM1G, PPM1K, PPP1CA, PPP1R12A, PPP1R15A, PPP1R2, PPP1R3E, PPP2R5C, PPP4C, PPP6R2, PRC1, PRDX1, PRDX2, PRDX3, PRF1, PRIM1, PRKCB, PRKCH, PRKCQ, PRKD3, PRKDC, PRKX, PRMT1, PRMT2, PRMT8, PRMT9, PRPS2, PRR11, PRRC2C, PRSS35, PRXL2A, PSAP, PSIP1, PSMA4, PSMA7, PSMB10, PSMB8, PSMB9, PSMC3, PSMC3IP, PSMD14, PSME1, PSME2, PSMG1, PSTPIP1, PTCRA, PTGDR, PTGDS, PTGER4, PTGIR, PTMA, PTOV1, PTP4A2, PTPN2, PTPN22, PTPN4, PTPN6, PTPN7, PTTG1, PXMP2, PYCR2, PYHIN1, QKI, QPCT, RAB10, RAB11A, RAB11B, RAB18, RAB27A, RAB37, RAB5IF, RABGAP1L, RAC1, RAC2, RACGAP1, RACK1, RAD21, RAD51AP1, RAG1, RAG2, RALBP1, RALY, RAN, RANBP1, RAP1A, RASAL3, RASSF5, RASSF6, RB1CC1, RBBP7, RBBP8, RBM17, RBM23, RBM3, RBM33, RBM4, RBM5, RBM8A, RBMX, RCAN3, RCC1, RCN2, RCSD1, RECQL4, REEP5, REL, RESF1, REST, RFC1, RFC2, RFC3, RFC4, RFC5, RFLNB, RFWD3, RGCC, RGL4, RGS1, RGS10, RGS14, RGS2, RHBDD1, RHEB, RHNO1, RHOC, RHOH, RHPN1, RIF1, RIMKLB, RIPOR2, RMI2, RNASE6, RNASEH2B, RNASEH2C, RNASET2, RNF125, RNF167, RNF19A, RNF213, RNH1, RNPS1, ROCK1, RORA, RORB, RPA3, RPAIN, RPIA, RPL10, RPL10A, RPL11, RPL12, RPL13, RPL13A, RPL14, RPL15, RPL17, RPL18, RPL18A, RPL19, RPL21, RPL22, RPL22L1, RPL23, RPL23A, RPL24, RPL26, RPL27, RPL27A, RPL28, RPL29, RPL3, RPL30, RPL31, RPL32, RPL34, RPL35, RPL35A, RPL36, RPL36A, RPL36AL, RPL37, RPL37A, RPL38, RPL39, RPL39L, RPL4, RPL41, RPL5, RPL6, RPL7, RPL7A, RPL8, RPL9, RPLP0, RPLP1, RPLP2, RPN1, RPS10, RPS11, RPS12, RPS13, RPS14, RPS15, RPS15A, RPS16, RPS17, RPS18, RPS19, RPS2, RPS20, RPS21, RPS23, RPS24, RPS25, RPS26, RPS27, RPS27A, RPS27L, RPS28, RPS29, RPS3, RPS3A, RPS4X, RPS5, RPS6, RPS6KA3, RPS7, RPS8, RPS9, RPSA, RRM1, RRM2, RRP7A, RSAD2, RSF1, RSL1D1, RSRC2, RSRP1, RTKN2, RTRAF, RUFY2, RUNX3, RUSC1, S100A10, S100A11, S100A4, S100A6, S100B, S1PR4, SAE1, SAMD3, SAMD9, SAMD9L, SAMHD1, SARAF, SAT2, SATB1, SCAI, SCCPDH, SCLY, SCML1, SCML4, SDCBP, SDCCAG8, SDF2L1, SEC23B, SEC61G, SEC62, SECISBP2, SELENOF, SELENOH, SELENOK, SELENOT, SELENOW, SELL, SEM1, SERBP1, SERINC5, SERPINB9, SERPINE2, SERTAD2, SET, SF3B4, SF3B5, SF3B6, SFPQ, SFT2D1, SFXN1, SGO1, SGO2, SH2D1A, SH2D2A, SH3BGRL3, SH3KBP1, SH3TC1, SHCBP1, SHFL, SHMT1, SHMT2, SHOC2, SIGIRR, SIRPG, SIT1, SIVA1, SKA2, SKA3, SKP1, SLA, SLAMF1, SLBP, SLC16A10, SLC20A1, SLC25A11, SLC25A39, SLC25A5, SLC29A1, SLC2A3, SLC35A3, SLC38A1, SLC43A2, SLC43A3, SLC44A1, SLC48A1, SLC4A10, SLC52A2, SLC7A6, SLFN5, SMAD2, SMARCA4, SMARCB1, SMC1A, SMC2, SMC3, SMC4, SMC5, SMCHD1, SMCO4, SMIM24, SMIM26, SMPD2, SMS, SNRK, SNRNP25, SNRNP40, SNRPA, SNRPB, SNRPD1, SNRPD2, SNRPD3, SNRPE, SNRPF, SNRPG, SNRPN, SNU13, SNX6, SNX9, SOD1, SON, SORL1, SOX4, SP100, SP140, SPATA32, SPC24, SPC25, SPINK2, SPINT2, SPOCK2, SPRY1, SQOR, SRGN, SRI, SRP14, SRPK2, SRSF10, SRSF2, SRSF3, SRSF5, SSBP1, SSBP2, SSC5D, SSH2, SSR2, SSR4, SSRP1, ST13, ST6GAL1, ST8SIA4, STAG1, STAG3, STAT1, STAT3, STAT4, STAT5A, STAT6, STIL, STING1, STIP1, STK17A, STK17B, STK32B, STMN1, STMN3, STMP1, STOM, STRAP, STRBP, STXBP2, SUB1, SUGP2, SUMO2, SUPT16H, SVBP, SYK, SYNE2, SYNJ2, SYNRG, SYTL1, SYTL2, TACC3, TAF12, TAF15, TAF7, TAGAP, TAGLN2, TALDO1, TAOK1, TAP1, TAPBPL, TBC1D10C, TBC1D17, TBCD, TC2N, TCF12, TCF19, TCF7, TCP1, TDG, TENM1, TEX30, TFDP1, TFDP2, TGDS, TGFBR2, THEMIS, THOC6, TIA1, TIAM1, TIMELESS, TIPIN, TIPRL, TK1, TLE1, TLE3, TLE4, TMA7, TMBIM6, TMED2, TMED4, TMEM106C, TMEM123, TMEM165, TMEM248, TMEM256, TMEM41B, TMEM71, TMEM97, TMIGD2, TMPO, TMSB10, TMT1A, TMX1, TNFAIP3, TNFAIP8, TNFRSF1B, TNFRSF25, TNFRSF4, TNFRSF9, TNFSF10, TNFSF13B, TNFSF14, TNIP3, TNRC6B, TNRC6C, TOMM7, TOP2A, TOX, TOX2, TP53, TPGS2, TPI1, TPM3, TPM4, TPRG1, TPRKB, TPT1, TPX2, TRABD2A, TRADD, TRAF3IP3, TRAF4, TRAM1, TRAPPC2L, TRAT1, TRIB1, TRIM13, TRIM14, TRIM22, TRIM28, TRIM41, TRIM56, TRIP13, TRIR, TRMT112, TRMT6, TROAP, TSC22D1, TSC22D3, TSEN54, TSHR, TSPAN14, TSPAN3, TTC3, TTC39C, TTK, TUBA1A, TUBA1B, TUBA1C, TUBA4A, TUBB, TUBB4B, TUBG1, TUBGCP4, TUT4, TXK, TXN, TXNDC17, TXNIP, TYMP, TYMS, UBA52, UBB, UBE2B, UBE2C, UBE2D2, UBE2E3, UBE2F, UBE2I, UBE2J1, UBE2L6, UBE2S, UBE2T, UBN1, UBXN4, UCP2, UHRF1, UPB1, UPF3A, UPF3B, UQCC2, UQCC3, UQCRB, UQCRH, UQCRQ, USP1, USP14, USP15, USP22, USP47, USP48, USP5, USP8, UTRN, VAMP5, VAMP8, VAPA, VASP, VDAC1, VDAC3, VEZF1, VIM, VIPR2, VOPP1, VPS29, VPS4B, VPS53, VRK1, VSIR, WAPL, WDR1, WDR76, WEE1, WIPF1, WSB1, WTAP, XAF1, XBP1, XCL1, XPO1, XRCC2, YBX1, YEATS4, YPEL3, YWHAE, YWHAQ, YY1, ZAP70, ZBTB16, ZBTB20, ZBTB25, ZCRB1, ZDHHC12, ZFP36, ZFP36L1, ZFP36L2, ZGRF1, ZNF107, ZNF280D, ZNF281, ZNF397, ZNF428, ZNF431, ZNF704, ZNF706, ZNF821, ZNF831, ZNRF1, ZWINT
